Paper: PMC8740093
Source: Rummagene, which extracts columns of genes from supplementary tables. Genes are given as human symbols even where the study used another organism, and not in the table's order.

Column: 13148_2021_Article_1224.nxml--Gene
Caption: performed with ImageJ software (NIH; Bethesda, Maryland, USA). Primer sequences are shown in Table **4**  Primer sequencesAJAP1UCDH1CDH13MAGI2MGMTMYOD1RASSF1ASOX17GAPDHOXT
Genes (10): AJAP1 CDH1 CDH13 GAPDH MAGI2 MGMT MYOD1 OXT RASSF1 SOX17
